Paper: PMC12847934
Gene lists read by software from the paper's tables and supplementary files (Rummagene). Names were converted to human gene symbols, whatever the organism studied; row order is not kept.

Column: 41467_2025_67690_MOESM3_ESM.xlsx-Sheet1-Supplementary_Dataset_1_Genes_in_yellow_module
Genes (310): ABCA1 ABCB9 ABCC1 ABCC2 ABCG1 ACP5 ACP6 ADA2 ADAM23 ADAP2 ADGRE2 ADORA2B AGBL5 AGT AIF1 AKR1A1 ALDH1A1 ANXA3 AOAH APOBEC3C APOL2 APOL3 ARHGDIB ARL4C ARL8B ATF4 ATG101 ATP10B ATP6V0D1 AUP1 AVPI1 BECN1 BIN3 BLOC1S1 BLZF1 BMP2 BUD23 C1R C1S C2 C3 CADM1 CADPS2 CAPZB CASP1 CAT CC2D1A CCL2 CCL5 CD209 CD320 CD4 CD74 CD86 CD8A CD99 CDC42 CDIPT CDK5 CDKN2A CFB CHFR CHI3L1 CITED2 CLEC7A CNIH3 COL9A3 COPS6 CREG1 CSPG4 CST7 CTSC CTSH CTSO CTSS CTSZ CXCL9 DCBLD2 DEPP1 DNM1L DPH5 DSE DTYMK ECI1 EFCAB14 EIF2B2 EIF4EBP1 EMCN EN2 ENPP2 ENTPD6 ETFB FBP1 FCER1G FCGRT FGL2 FHIT FOLR2 FPR1 FXYD6 FZD1 FZD7 GADD45A GAS1 GBP1 GBP2 GCAT GDF11 GGCX GIMAP4 GIMAP6 GLUL GMPPA GNAI2 GOT1 GPC4 GZMA GZMB GZMH H2AX HCK HERC1 HHAT HIP1 HK2 HLA-DMA HLA-DMB HLA-DPA1 HLA-DPB1 HLA-DQB1 HLA-DRA HMGA2 HOMER1 HOXA5 HSD17B4 ID2 IDH2 IDO1 IER5 IFT27 IGFBP7 IGSF6 IL10RA IL32 IMP4 INHBA INTS3 IQGAP2 IRAK1 IRF1 IRF9 ITGA7 ITIH5 ITM2B JPT1 KCNS3 KCTD12 KLRD1 KPNA1 KRT18 LAG3 LAIR1 LGALS9 LIF LILRB1 LIMD1 LIPA LMTK1 LPAR6 LYZ MAFB MAP4K4 MAPK12 MARCKS MARCO MELTF MICB MNDA MOXD1 MPG MPZ MRPL40 MTSS1 MX2 MYG1 MYL6B NADK NAGK NCALD NCF2 NET1 NFKB1 NFKBIA NIBAN1 NIPAL3 NKG7 NME1 NPAS2 NPL NPTX2 NR4A2 NRCAM NRIP3 OPTN PBX3 PCBP4 PCDH9 PEG10 PFN1 PHF11 PLA2G4C PLAAT4 PLIN2 PLPP2 PLXND1 POLR3G POM121C PRCP PRDX1 PRF1 PRR7 PRUNE2 PSMB10 PSMB6 PSME1 PSME3 PTCH1 PYGB RAB17 RAB31 RETREG1 RGL1 RGS1 RHBDF2 RHOC RNASE6 RNF19B RRAGA RUNX3 SAT1 SATB2 SCPEP1 SCRG1 SEC14L1 SECTM1 SELENOP SELENOW SERPINA1 SERPINB1 SERPING1 SEZ6L2 SGPL1 SLAMF8 SLC15A3 SLC17A5 SLC22A17 SLC26A2 SLC31A2 SLC7A7 SLCO2B1 SMCO4 SMTN SND1 SOBP SOCS2 SPHK1 SPI1 SPOCK1 SPRY4 SQOR SQSTM1 SRGN STAB1 STAT3 STK32B STUB1 TAPBPL THNSL2 TIPARP TMED9 TMEM176A TMEM176B TMSB4X TNFRSF21 TNFSF10 TNFSF13 TNIP1 TNNT1 TPM2 TRIB3 TRIM22 TRIM28 TSC22D3 TTC17 TUSC3 TYROBP UBE2G2 UBE2L6 UBFD1 UPP1 UROS UXS1 VAMP5 VAMP8 XYLT1 ZBED2 ZFP36L1 ZFP36L2 ZMYND8 ZNHIT1

Column: 41467_2025_67690_MOESM6_ESM.xlsx-Sheet1-Unnamed_1
Genes (768): ABAT ABCA1 ABCB1 ABCD1 ABHD3 ABTB1 ACADM ACAP1 ACP5 ACTG1 ACTN4 ACTR3 ADA2 ADAM12 ADAM28 ADAM8 ADAMTS12 ADAMTS3 ADCY9 ADGRE1 ADGRE3 ADRM1 AHCYL1 AHCYL2 AHNAK AHSA1 AICDA AIF1 AIM2 AKNA AKR7A3 AKT3 ALCAM ALDH1A2 ALDH3A2 ALDH9A1 ALOX15 AMPD2 AMT ANK1 ANKRD22 ANXA5 APOBEC3A APOL3 AQP3 AQP9 ARHGAP10 ARHGAP15 ARHGAP25 ARL1 ASB2 ASGR1 ASGR2 ATIC ATM ATP10D ATP5F1A ATP5F1B ATP5MG ATP6V1A ATP6V1B2 AXL B3GALNT1 B3GALT2 B3GAT1 BACH2 BASP1 BBS12 BCL11B BCL2 BCL2L1 BCL6 BIRC3 BIRC5 BLK BMI1 BRIP1 BST1 BST2 BTN2A2 BTN3A2 BTNL8 BZW2 C1GALT1C1 C1QB C1QC C1orf162 C1orf54 C2CD4A C2CD4B C3AR1 C5AR2 C5orf15 CA2 CALD1 CAMTA1 CAPG CAPZA1 CARD8 CASP3 CASP5 CASQ1 CAVIN2 CBX6 CCDC88A CCL1 CCL13 CCL14 CCL18 CCL20 CCL21 CCL23 CCL26 CCL3L1 CCL3L3 CCL4 CCL5 CCNA1 CCNA2 CCNB1 CCR2 CCR5 CCR7 CCR9 CCT6B CD101 CD109 CD14 CD151 CD160 CD180 CD19 CD1D CD2 CD200 CD207 CD209 CD22 CD27 CD300E CD300LB CD300LF CD302 CD33 CD36 CD37 CD38 CD3D CD3E CD3G CD4 CD40 CD47 CD48 CD52 CD53 CD55 CD59 CD6 CD63 CD68 CD69 CD7 CD70 CD72 CD79B CD83 CD84 CD86 CD8A CD96 CDA CDC25C CDC5L CDC7 CDH2 CDH3 CDHR1 CDK5 CDK5R1 CDKN3 CEACAM3 CEACAM8 CEBPA CENPF CETN3 CFHR3 CFL1 CFLAR CFP CHRM3 CHST12 CHST15 CLCN5 CLEC10A CLEC17A CLEC1A CLEC4A CLEC4C CLEC5A CLEC7A CLEC9A CLECL1 CLIC2 CLIC3 CLTB CMA1 CMKLR1 CNPY3 CNPY4 CNR1 CNR2 COL23A1 COL4A1 COL4A4 COL5A3 COX7A2L CPA3 CPM CR2 CREB1 CREB3L4 CREB5 CRTAM CRTC2 CRTC3 CRYBB1 CSE1L CSF1 CSF1R CSF2 CSF2RA CSF3R CSNK2A2 CSRP2 CSTA CSTB CTBS CTPS1 CTSD CTSG CTSS CTSZ CXCL1 CXCR1 CXCR2 CXCR4 CXCR6 CYBB CYLD CYP27A1 CYP27B1 CYRIA CYTH1 DAB1 DAB2 DACH1 DAPK1 DAPK2 DAPP1 DARS1 DAXX DAZAP2 DBNL DCAF12 DDX17 DDX55 DEPDC5 DGKH DHFR DLC1 DLEU7 DLL4 DNAJC12 DOC2B DOCK9 DPP4 DPYD DRC2 DUSP14 DUSP2 DUSP6 DYNLL1 DYRK2 EGR3 EIF1 EIF3M EIF4A1 ELMO2 ELMOD3 EMP1 EMP3 ENC1 ENG ENPP1 ENTPD5 ERBB3 ESCO2 ETS1 EVI5 EXO1 EXOC6 EXOSC9 EZH2 F11R F12 F13A1 FABP1 FABP5 FADD FASLG FBXO30 FCAR FCER1A FCER1G FCGR1A FCGR2A FCGR2B FCGR2C FCGR3A FCGR3B FCN1 FCRL1 FCRL2 FCRL3 FCRL4 FCRL5 FCRL6 FCRLA FERMT3 FES FFAR2 FGF18 FGF2 FGF7 FKBP4 FLT3LG FN1 FOSB FOSL1 FOXP3 FPR1 FPR2 FRAT2 FRMD4A FST FSTL1 FTL FUCA1 FURIN FUT4 FUT5 FYN FZD2 FZR1 GAB3 GABARAP GASK1B GATA2 GATA3 GATM GBP3 GDE1 GEMIN6 GFPT2 GIPR GLIPR1 GLS2 GLUD1 GM2A GMPR GNAI1 GNG7 GNLY GPR137B GPR18 GPR183 GPR25 GPR27 GPR65 GPRC5C GPSM3 GPT2 GPX1 GRB2 GREM2 GRIN1 GSS GSTA4 GUSB GZMA GZMH GZMK GZMM HAL HAPLN3 HAVCR1 HDAC9 HDC HDGFL2 HELLS HEY1 HIGD1A HIVEP2 HK3 HLA-DMB HLA-DOB HLA-DPA1 HLA-DPB1 HLA-DQA1 HLA-DQA2 HLA-E HNMT HOXA1 HRH1 HS2ST1 HS3ST1 HSD11B1 HSPA4 HSPA6 HSPB6 HTR2B HUNK HVCN1 IARS1 ICAM2 ICAM3 IDH3A IFI16 IFITM2 IFT80 IGF1 IGF2 IGFBP5 IGSF6 IKZF1 IL10RB IL12A IL17A IL17C IL17F IL17RA IL17RC IL17RE IL18BP IL1RN IL21R IL23A IL26 IL2RB IL32 IL34 IL3RA IL4R IL5RA ILDR1 INKA2 INPP5F IRAG2 IRF1 ISM2 ITGA2B ITGA4 ITGA9 ITGAL ITGAM ITGB1 ITGB2 ITGB4 ITIH2 ITK IVNS1ABP KANK2 KDM4C KIF11 KIR2DL1 KIR2DL2 KIR2DL3 KIR2DS1 KIR2DS2 KIR2DS4 KIR2DS5 KIR3DL1 KIR3DL2 KIRREL3 KLF5 KLHL21 KLHL7 KLRC1 KLRF1 KLRG1 KNTC1 KRT23 KRT80 KRT86 L1CAM LAIR2 LAMC1 LAMP2 LAMP3 LCK LCORL LDB3 LGALS1 LGMN LILRA5 LILRB5 LIME1 LIPA LMNB1 LONRF3 LRP1 LRRC32 LRRC42 LSP1 LST1 LTC4S LTK MAGED1 MAK MAN1B1 MAPK7 MARCKSL1 MARCO MBP MC5R MDH1 METRNL METTL21A MFAP3L MGAM MICA MICAL3 MICB MINPP1 MLST8 MMD MMP12 MMP15 MMP25 MNDA MOCOS MPL MPZL1 MRC1 MS4A1 MS4A2 MS4A6A MSRB1 MYC MYL6B NAA16 NCAM1 NCF1 NCOA4 NCR1 NCR2 NDUFB9 NEFL NFATC2IP NFKBIA NIBAN3 NKG7 NME8 NOL11 NOS2 NOTCH3 NPL NR4A3 NRP1 NRP2 NTRK1 NUCB2 NUF2 OFD1 OGT OSBPL1A P2RX5 P2RY10 P2RY14 PARVG PDCD1 PDCD1LG2 PDCD6 PDE4B PDE6C PDGFRL PDIA4 PDPN PELO PGGHG PHLDA1 PHRF1 PIK3IP1 PILRA PKD2L2 PKM PLA2G4A PLAU PLEK PNOC PNPLA6 PORCN PQBP1 PRC1 PRDX1 PROK2 PRSS23 PSAP PSAT1 PSMC4 PTGDR2 PTGER2 PTGES2 PTGIR PTGS1 PTGS2 PTRH2 RAB1A RAB27B RAB38 RAE1 RAET1E RALB RARA RBMS3 RCSD1 RDX REPS1 RETNLB RETREG1 RGS1 RGS16 RHOA RNASE2 RNASE3 RNF125 RNF128 RNF141 RPL37A RPS24 RPS7 RPS9 RRAGD RRP12 RTKN2 RUBCN RUNX2 RYR1 S100A12 S100A4 S100A8 S100A9 SAMSN1 SAV1 SCG2 SDCBP SEC14L1 SELE SELL SELP SERTAD2 SETD7 SFXN3 SH2D6 SH3KBP1 SIGLEC1 SIGLEC10 SIGLEC14 SIGLEC5 SIGLEC6 SIGLEC7 SIGLEC8 SIGLEC9 SIK1 SIRPA SIRPG SIT1 SKAP1 SLA SLAMF9 SLC15A3 SLC18A2 SLC25A37 SLC35B3 SLC6A4 SLC7A7 SMAD4 SMCO4 SNURF SORL1 SOX5 SP100 SPCS3 SPIB SPP1 SRA1 ST3GAL6 ST8SIA4 STAB1 STAC STAP1 STAT5A STAT5B STEAP4 STX4 SYNM TACSTD2 TAGAP TAL1 TBX21 TCL1A TEX264 TFEC THBD THUMPD2 TIGIT TIMM13 TIPIN TLR8 TLR9 TMBIM6 TMED2 TMPRSS3 TNFAIP2 TNFRSF10C TNFRSF11A TNFRSF17 TNFRSF1A TNFRSF6B TNFSF14 TNIP2 TOGARAM2 TOX4 TPK1 TRADD TRAF1 TRAF3IP2 TRAT1 TREM1 TREM2 TREML1 TREML4 TRIB2 TSLP TXNIP TYRO3 UBA52 UBASH3A UBD ULBP1 UPK3A UPP1 UQCRB USP9Y VCAM1 VIM VNN1 VNN2 WIPF1 WNT5B XPO6 XRCC6 YBX2 ZAP70 ZCCHC2 ZCRB1 ZEB2

Column: 41467_2025_67690_MOESM7_ESM.xlsx-Sheet1-Supplementary_Dataset_5_The_GTP_Binding_proteins
Genes (372): ACSM1 ACSM5 ACSM6 ADSS1 ADSS2 AGAP1 AGAP2 AGAP3 AK3 AK4 ANXA6 ARF1 ARF3 ARF4 ARF5 ARF6 ARFIP2 ARFRP1 ARHGAP35 ARHGEF5 ARL1 ARL10 ARL11 ARL13A ARL13B ARL14 ARL15 ARL16 ARL17A ARL2 ARL3 ARL4A ARL4C ARL4D ARL5A ARL5B ARL5C ARL6 ARL8A ARL8B ARL9 ATL1 ATL2 ATL3 BMS1 CDC42 CGAS CIITA CPLANE2 CRACR2A DAP3 DAPK1 DIRAS1 DIRAS2 DIRAS3 DNAJC27 DNM1 DNM1L DNM2 DNM3 DRG1 DRG2 DYNC1LI1 EEF1A1 EEF1A2 EEF2 EEFSEC EFTUD2 EHD1 EHD2 EHD3 EHD4 EIF2B2 EIF2S3 EIF2S3B EIF5 EIF5B ERAL1 ERAS FKBP4 FPGT GBP1 GBP2 GBP3 GBP4 GBP5 GBP6 GBP7 GCH1 GEM GFM1 GFM2 GIMAP1 GIMAP2 GIMAP4 GIMAP5 GIMAP6 GIMAP7 GIMAP8 GIMD1 GLUD1 GLUD2 GMPPB GNA11 GNA12 GNA13 GNA14 GNA15 GNAI1 GNAI2 GNAI3 GNAL GNAO1 GNAQ GNAS GNAT1 GNAT2 GNAT3 GNAZ GNL1 GNL2 GNL3 GNL3L GPN1 GPN2 GPN3 GSPT1 GSPT2 GTPBP1 GTPBP10 GTPBP2 GTPBP3 GTPBP4 GTPBP6 GTPBP8 GUCY1A1 GUCY1A2 GUCY1B1 GUCY2C GUCY2D GUCY2F GUF1 HBS1L HHAT HRAS HSP90AA1 IFT22 IFT27 INSR IRGC IRGM IRGQ KRAS LANCL2 LRRK1 LRRK2 LSG1 MAB21L1 MFHAS1 MFN1 MFN2 MMAA MOCS1 MRAS MTG1 MTG2 MTIF2 MX1 MX2 NIN NKIRAS1 NKIRAS2 NME1 NMUR2 NOA1 NOLC1 NPR1 NPR2 NRAS NUDT2 NUGGC OLA1 OPA1 PCK1 PCK2 PIP4K2B RAB10 RAB11A RAB11B RAB12 RAB13 RAB14 RAB15 RAB17 RAB18 RAB19 RAB1A RAB1B RAB20 RAB21 RAB22A RAB23 RAB24 RAB25 RAB26 RAB27A RAB27B RAB28 RAB29 RAB2A RAB2B RAB30 RAB31 RAB32 RAB33A RAB33B RAB34 RAB35 RAB36 RAB37 RAB38 RAB39A RAB39B RAB3A RAB3B RAB3C RAB3D RAB40A RAB40AL RAB40B RAB40C RAB41 RAB42 RAB43 RAB44 RAB4A RAB4B RAB5A RAB5B RAB5C RAB6A RAB6B RAB6C RAB7A RAB7B RAB8A RAB8B RAB9A RAB9B RABL2A RABL2B RABL3 RABL6 RAC1 RAC2 RAC3 RALA RALB RAN RANBP17 RAP1A RAP1B RAP2A RAP2B RAP2C RASD1 RASD2 RASEF RASL10A RASL10B RASL11A RASL11B RASL12 RCC1L REM1 REM2 RERG RERGL RHEB RHEBL1 RHOA RHOB RHOBTB1 RHOBTB2 RHOC RHOD RHOF RHOG RHOH RHOJ RHOQ RHOT1 RHOT2 RHOU RHOV RIGI RIT1 RIT2 RND1 RND2 RND3 RNF112 RNGTT RP2 RRAD RRAGA RRAGB RRAGC RRAGD RRAS RRAS2 RTCB RTKN SAMHD1 SAR1A SAR1B SCG5 SEPHS1 SEPTIN1 SEPTIN10 SEPTIN11 SEPTIN12 SEPTIN14 SEPTIN2 SEPTIN3 SEPTIN4 SEPTIN5 SEPTIN6 SEPTIN7 SEPTIN8 SEPTIN9 SPAG1 SRL SRP54 SRPRA SRPRB SUCLG2 TGM2 THG1L TRIM23 TSR1 TUBA1A TUBA1B TUBA1C TUBA3C TUBA3D TUBA3E TUBA4A TUBA4B TUBA8 TUBAL3 TUBB TUBB1 TUBB2A TUBB2B TUBB3 TUBB4A TUBB4B TUBB6 TUBB8 TUBD1 TUBE1 TUBG1 TUBG2 TUFM UCP1 UPRT URGCP ZNG1A ZNG1B ZNG1E ZNG1F
